Paper: PMC11735093
Source: Rummagene, which extracts columns of genes from supplementary tables. Genes are given as human symbols even where the study used another organism, and not in the table's order.

Column: jci-135-183331-s051.xlsx-Fig_2C-Unnamed_0
Genes (17): CHUK, IKBKB, IKBKG, IRAK1, IRAK2, IRAK3, IRAK4, NFKB1, NFKB2, RELA, RELB, TRAF1, TRAF2, TRAF3, TRAF4, TRAF5, TRAF6
